Paper: PMC7116623
Source: Rummagene, which extracts columns of genes from supplementary tables. Genes are given as human symbols even where the study used another organism, and not in the table's order.

Column: v1.xml-Table_1-Gene
Genes (37): SNTB2 BPHL ATXN2L FURIN SLC39A8 SH3RF3 NDRG1 RSF1 TUBB VANGL2 TUBB3 RSRC1 FAM13A NPAS4 NME7 TTC28 CRHR1 RABAC1 ABT1 ANKS1B SATB1 PAX4 ECHDC1 TUBB4A FOXN2 WASF3 TUBA1B CADM1 TRIM36 ITGAV ST3GAL3 BUB3 MAP2 ROBO2 CNTN3 SOX6 BCR

Column: v1.xml-Table_5-Gene
Genes (5): PTEN VRK2 TUBA1B PRPF3 ANKIB1
